Source: Rummagene, which extracts columns of genes from supplementary tables. Genes are given as human symbols even where the study used another organism, and not in the table's order.

Genes (11): TMEM26 SUOX IARS1 CHD3 RFX6 DAPK1 PTAFR BRDT CRAT IKZF4 CRTAP
Column: EJP-26-740.nxml--Gene_symbol
Caption: variants for distal and local sensitization, respectively, using data from the KPIC cohort (Tables S**2**)  The results of interest from the MAGMA gene‐based association analysis of lateral joint line PPT phenotypeBRDTRFX6CRTAPSUOXCHD3CRATIKZF4TMEM26IARSPTAFRC12ORF10DAPK1

Genes (6): ABCA10 ADH7 DMD WFS1 AARS2 C12orf60
Column: EJP-26-740-s001.docx-1-Gene_or_closest_gene
Caption: variants for distal and local sensitization, respectively, using data from the KPIC cohort (Tables **S2 and S3**)  Table S1‐S4  Click here for additional data file

Genes (6): IKZF4 DLEC1 DOCK9 CRTAP RFX6 PCNX4
Column: EJP-26-740-s001.docx-2-Gene_or_closest_gene
Caption: variants for distal and local sensitization, respectively, using data from the KPIC cohort (Tables **S2 and S3**)  Table S1‐S4  Click here for additional data file

Paper: PMC9303629
